Paper: PMC4190008
Gene lists read by software from the paper's tables and supplementary files (Rummagene). Names were converted to human gene symbols, whatever the organism studied; row order is not kept.

Column: JDD2014-827035.nxml--Code
Caption: superdisintegrant potential of conjugates prepared by different methods. Crystallinity and hence the superdisintegrant property (**Table 4**)  Different properties of the formulated FDTsDiameter (mm)F1F2F3F4F5F6F7F8F9F10F11F12F13F14F15F16
Genes (10): F9, F11, F7, F2, ATP5PF, F10, F12, F8, F3, F5
